Paper: PMC6435513
Gene lists read by software from the paper's tables and supplementary files (Rummagene). Names were converted to human gene symbols, whatever the organism studied; row order is not kept.

Column: bsr-38-bsr20180281.nxml--Gene
Caption: the control subjects. The allele and genotype frequencies of the SNPs are shown in **Table 2**  Allele and genotype frequencies of the selected SNPs with respective P-values, OR, and confidence intervalLEPLEPRFABP2FTOGRB14ST6GAL1VPS26AHMG20AAP3S2HNF4A
Genes (10): FTO, HNF4A, LEP, ST6GAL1, HMG20A, VPS26A, LEPR, AP3S2, FABP2, GRB14
